Gene lists read by software from the paper's tables and supplementary files (Rummagene). Names were converted to human gene symbols, whatever the organism studied; row order is not kept.

Genes (67): ESR1, KDR, ERBB4, NRAS, MET, TOP2A, HRAS, FLT3, PIK3CA, SMO, JAK2, NTRK3, FGFR1, DDR2, MAP2K1, AKT1, TSC1, NTRK1, MTOR, ATM, RET, CD74, BCL2L11, IDH2, PDGFRA, CYP2C19, RAF1, MYC, NTRK2, APC, IGF1R, FGF4, JAK1, PTEN, DPYD, EGFR, FGF19, NF1, ROS1, PTCH1, IDH1, TSC2, NOTCH1, CCND1, CYP3A4, CDK4, FGF3, BRCA2, CDKN2A, AR, CDK6, TP53, FGFR2, CYP2D6, ARAF, ERBB3, CTNNB1, BRAF, BRCA1, SMAD4, ALK, KIT, RB1, KARS1, FGFR3, AXL, ERBB2
Column: Table_1.docx-0-Gene_symbol
Caption: alterations of our patients, and the details of our panel are also listed in **Supplemental Table 1**  Click here for additional data file

Paper: PMC8242190
